Paper: PMC2941758
Gene lists read by software from the paper's tables and supplementary files (Rummagene). Names were converted to human gene symbols, whatever the organism studied; row order is not kept.

Column: 1476-4598-9-230.nxml--Gene
Caption: Table **2**  Genes containing normal (N) or tumor (T)-specific cassette exons predicted in silicoACTN1ALDOAATP6V0A1CSCTNNA1DCTN1EEF1DEWSR1FAM104AFAM49BGSNHDLBPHLA-BHLA-CHLA-DRB1HSPA8IARSIDH3AITIH4LDHALMNAMETT10DMYL6MVKNAP1L1NDRG4NRSN2PCNPPKM2PLEKHB1POMT1PRKCZRANRPH3ARPS24SELENBP1SLC25A3STRADATMEM87ATPD52L2TPM3UQCCWARSYPEL5ZFAND6ZNF655
Genes (46): ALDOA HLA-C HLA-B PLEKHB1 EEF1D CTNNA1 SELENBP1 HLA-DRB1 MYL6 METTL16 SLC25A3 RAN EWSR1 ACTN1 ATP6V0A1 RPS24 CS NDRG4 NAP1L1 NRSN2 PRKCZ LMNA TMEM87A ZNF655 YPEL5 VCF1 PCNP IDH3A STRADA LDHA UQCC1 MVK GSN ITIH4 RPH3A HSPA8 ZFAND6 PKM WARS1 POMT1 CYRIB TPM3 TPD52L2 IARS1 HDLBP DCTN1

Column: 1476-4598-9-230-S7.XLS-CE_proteindomains-Hugo
Caption: [31] and Ingenuity Pathway Analysis [29]. Results are reported in Additional Files 6 and **7**  Additional file 7IPA analysis data. A gene list for each of the four top functional networks is reported in the "Top_network" sheet. The "CE_proteindomains" sheet lists the protein domains encoded by the condition-specific (normal or tumoral) cassette exons  Click here for file
Genes (26): MVK HLA-C NDRG4 DCTN1 SLC25A3 ACTN1 ITIH4 EWSR1 RAN METTL16 RPH3A TPD52L2 CTNNA1 LDHA SELENBP1 ZNF655 CS NRSN2 TPM3 UQCC1 HLA-B LMNA IARS1 GSN POMT1 ATP6V0A1
